Paper: PMC9706707 (part 2 of 20)
Source: Rummagene, which extracts columns of genes from supplementary tables. Genes are given as human symbols even where the study used another organism, and not in the table's order.

Column: mmc8.xlsx-Human_specific-Unnamed_4
Genes (584): PHF24 HDHD2 GABRB2 DOK6 CDHR1 WNT10A SUPT7L ACOD1 MED12L MBNL3 LRRC43 ACADL SAMD5 TMEM200A TTC19 SLC10A2 PRRX1 UBXN10 CCDC134 RILPL1 QSOX1 GNG13 UTS2B F2RL2 SOCS3 SLC49A3 TAS2R4 DNAI7 PRICKLE1 PLCD3 SERPINC1 FAM221A LCP2 FADD MYBPH SLC34A1 EGR2 MND1 RPE65 NR4A2 TYRO3 ARX SLC26A5 OLFM3 OGFRL1 HAGHL AS3MT SLC34A2 IL1R2 STK32B GABRB3 CCPG1 GDA GRIN2B STC1 CFAP100 CFAP263 NDST4 ZNF410 SLC24A1 LAT2 DRC1 PLEKHD1 SPOUT1 TMEM181 TIPIN MRPL38 HDC TBX4 AJAP1 MRAP2 SORCS1 CCN2 GRIN2A SPON1 SYT13 QPRT CRHBP APOD GPR158 SUPT4H1 SCO2 COX20 MAP2K6 PANX2 KCTD3 PKD2L2 IGF2BP3 KL RETREG1 KLHDC8A GNAS FMC1-LUC7L2 KHK GDAP1L1 LRIT2 ZPBP2 ENTPD2 TBX21 CNTN2 ZNF385B OPN4 DDAH1 CPLX2 ADAMTSL1 CFAP90 IRAK2 LRP1B NRCAM UBXN2A RAC3 RAB8A ADCY8 VSTM2A IGFBP2 SYT10 NTNG2 EFHC1 EFNA2 GLRA2 DOK5 MRM2 PLCXD3 GRSF1 RHBDL3 ATP6V0A4 MGAT4C ADAMTS1 NAPEPLD MAPK10 CMKLR2 IL36R TRIQK SMARCE1 PLEKHM3 GK5 TIMP3 PDGFRL KATNAL2 RSPO2 RAB30 MC1R ACAD11 HTR1F TMEM170B CDH10 HPCA SOCS4 FABP6 PINK1 TMPRSS7 XRCC5 SH3BP5 CDH15 DNAAF11 FBF1 DCTD PCK2 MKX CBLN1 IPPK AQP2 DNAAF10 BRINP3 USP13 DDIT4 IRF1 CHD1L ROS1 DRC2 FIGN ADAMTS20 CSRP3 GPR142 NRXN3 ASTN1 CNTN3 TRHDE STEAP4 MCCC2 ANKEF1 AICDA FUT9 GOLGA7B GDF11 TPPP2 TBPL2 SIRT4 MTARC2 HINT3 FABP1 JAKMIP1 UHRF1 AMPD1 CCKAR SULF1 SCGN STRIP2 SLC30A4 CLOCK RPAIN KCNV1 GRIP1 KLHL31 MANSC4 SERPIND1 TPD52L1 FANCF SCN8A PHYKPL SRSF1 NSUN7 IGFBP5 UBASH3A FIBCD1 SLC38A4 ADAR CD3E ADRA1A ILK BNC2 ELMOD1 COL17A1 KCNJ3 TAFA2 C1QC PCDH19 MRPL12 AP1S3 MGAT4A CCR6 QKI POGLUT2 MTMR3 SPSB4 HS3ST2 SHISA2 LRRTM3 HYI CRLS1 CLCN1 MITF KCNJ6 ACP5 FCHO1 TRPT1 TMC2 S100A1 RIMS3 EMX1 SLC6A17 CRYBA2 EDIL3 KCNJ16 PHLDA1 NOXO1 TMEM26 FAP RAG1 NAALADL2 LTF NETO2 CCDC112 DHRS9 GPD1 MRPL35 C1QTNF12 PRPH2 MGAT2 TP53I11 NDUFB7 CHRNA5 PRKAG3 VANGL2 TRPV1 AMN1 FBXO15 ONECUT2 ARHGAP44 DCDC2 VLDLR SCLY ACTN2 GABRG2 SFRP2 PAQR8 ADSL PCSK5 MDGA1 CXCR5 KCTD12 ATP12A DDX47 KCNE3 LBX2 APLF TFAP2C C1QB TFCP2L1 CD247 HNF1A VANGL1 EGR1 SLC41A3 PDLIM3 MYH7B MSTN SAMD11 SERHL2 ABHD2 ZC3H12C ADGRG6 ZAP70 FSCN2 TNNI1 EARS2 NR4A1 RNASEH2A TXNDC5 WNT1 DUSP1 CNGA1 BARX2 CALML4 OLR1 TRMT9B PROM2 PROX1 TMEM72 SGSM3 AMZ1 RHOF ADARB2 DYNLRB1 VGLL3 MMEL1 CALR3 DIABLO ZNF511 ESM1 CKLF VMO1 SLC46A2 CAMK4 TLX1 ATP8A2 CADM2 A1CF KLHL40 NPSR1 CDKL1 GNAT2 VWA2 TAX1BP3 NEIL2 LRRC7 RAB5IF SLC71A1 PHTF2 CMKLR1 ADORA2A APOA1 PURG GASK1B ZNF821 TLCD2 FAM163B FAM169A LGALS2 ABCA1 MATCAP1 SLC4A10 MXD1 BEST1 FOS FOXJ1 PLPPR3 TPBG DRGX HDAC10 OMD DMTN ENTREP2 DAB1 CYTL1 OPRD1 SLC26A6 POLR2I NFASC HTR3A ST6GALNAC5 RGS4 LETMD1 MPZ SRP9 SRP19 WSCD1 CCN1 PCDH18 DGKH TESMIN SYTL2 SYT12 SMOX PIANP ABHD3 TGFB2 NPHP1 IL6 COX18 PTPRO TFEC TYW3 CCL5 F13A1 FAM135B TRAPPC6B NPEPL1 NR4A3 RAB15 ST8SIA5 SGCD GABRG1 GABBR2 UBE2G2 PLCH2 MRPL28 CRTAM TFAP2E CAPSL SH3GL3 MRPL46 FOSB PKD2L1 FAR2 CD79B GYS2 REC114 RRM2B IP6K3 R3HDML MATN2 SLC7A2 ST3GAL3 EGR3 SHC3 LGSN DPEP1 TSSK3 C6 NOL4 AMIGO3 CLDN18 GABRA2 FAAP24 SLC45A2 LRRTM2 TRPM8 IFNG UQCR10 RCAN2 PRR5L DND1 HBEGF SEPTIN11 GATA3 GLP1R GIMD1 DENND6B SLC44A5 CNTN4 SLC3A1 CSRNP3 HGD GIPC3 STMN3 CAPN6 MIPOL1 HPGDS PIP4P2 CPB1 SPX TEKT2 SLC39A8 ABCA3 MGLL SLC7A10 TYRP1 CEMIP SNAPC5 CAPN8 FRMD3 MTNR1A RNF32 PMP2 ABCG4 PHKG1 SEMA3E ADGRL3 MAP3K15 CDHR2 CA9 SYCP2L SLC24A5 ANO5 PACC1 SLC12A5 NRARP DNAJC5B TEX12 RASL11A CSRNP1 ASNS MGARP SLC1A7 GRIK3 PM20D2 IL17B OPRL1 RADX TPMT IGSF9B LAMP5 CLSTN2 MOB3B GUCY1A2 ADRA1B CLDN10 UCP3 PHYHIP NR0B2 LRRTM1 IFITM5 CLMN KRT12 PAK5 DPYSL5 KSR2 MTG1 KCNK10 MT-ND4 ANGPT4 ME3 GLDN AK7 LRATD1 IYD TTLL9 NDUFA9 IL18R1 CYP51A1 SLC7A6OS GPR161 PNMT SPSB3 PGAP6 PRDM16 SAMD14 SPRY3 SPATA18 SEC16B PFKFB1 MEST NOG SNCB PIWIL1 FBXO41 ITGB8 MBOAT2 PRKDC SFT2D3 EIF2AK1 ENC1 PHEX HENMT1 PPARA ADAMTS10 BBOF1 PLK1 DNASE2B TTC4 EML5 CRELD1 PJVK

Column: mmc8.xlsx-Human_specific-Unnamed_5
Genes (706): SLC16A5 SAMD12 ADAMTS4 MFN1 SLC45A2 SYNPO2 EML6 ASNS MCOLN2 OTUD7A CACTIN EHD4 CA8 CEMIP2 ACSS3 SCTR OTUD6B DCTN2 FOS SLITRK3 METTL24 SEMA5A CFD PLXDC2 TANGO2 MTMR7 NPTX2 RARRES1 MTMR3 EPHB6 SFRP5 ARAP3 CDKL2 KATNAL2 SPCS2 DUSP14 PIH1D2 ADRA1B ESYT1 CRHBP GNAO1 ANXA10 HK2 ADAMTS1 DIABLO FCRLB AEBP1 ACVR2B CAPG SYT7 ETS2 VAV3 NMUR1 TARS3 PTER TMEM200A DUSP6 ARSG TSPAN1 PIK3C2G HYKK ERGIC1 MBOAT1 MTARC2 ZNF410 CHRM3 MYC TOX3 CPE FILIP1 CCDC134 SATB1 VAT1L GDA DQX1 AMIGO3 RPS6KA6 KCNT1 RNASEH2A EXD1 PTPRO ZNF341 CA2 SMIM7 CTTNBP2 CBLN4 AP3M2 ZMYND12 COL26A1 TENM3 CSTF2 STMN2 WNT3 ANGPTL1 SLC2A12 SPTLC3 EGR2 NETO2 SDR42E1 SIM1 GDF6 CNTN3 WEE1 MATN2 ENO2 HMGCLL1 ANKEF1 DTHD1 TTC4 MSANTD2 CALML4 ELOVL6 ZC3H6 CDK5RAP3 TAX1BP3 ATF3 BCO1 B3GNT7 CNTN1 HNMT ADARB2 HDX KCNRG FAM169A IGSF21 DNAJC5B SGSM1 DGKZ CNDP1 GADD45A ENPP7 FBXO7 HDAC11 GPR176 RPS6KA2 SEC14L1 MACC1 SLC9A5 GNAI2 SUPT4H1 EPHB1 LRP1B ABCA3 SPRED2 OGDHL FBXO48 LCAT MAPK10 LRP2BP PHLDA1 TMEM192 LMNA SGCA EYA2 MICU1 KCNMB4 FOSL2 ANO6 RAB37 ULK2 LYRM1 DUSP16 FOXRED2 ATP1A1 RADX UPP2 EGR1 HAGHL FAM199X CCPG1 HSF2 ABRAXAS1 TBC1D31 LHX9 ASB9 SLC24A1 SH3KBP1 HSPB8 TRPM8 HDAC4 MAFF TRIM25 S100A4 HEPACAM LDAH ZC2HC1C SIDT1 KCND3 ENPP6 SNTG1 MSC MAP2 TSPAN10 ACKR3 IL6 MGAT2 SPIRE1 NFATC2 FEZ1 COX20 CCSER1 RAB17 TNNI1 ST8SIA6 GOLGA7B LUC7L LIN7A REPS2 RUNX1 SPOUT1 MCF2L SRPX2 LRRC34 CFL2 CSRNP3 CNIH3 SH3PXD2B ETS1 APCDD1 CD4 KLF5 GEM MEX3A PDCL3 KCNJ8 DTX1 GEMIN2 CAPRIN2 EGLN3 CHRNA4 ZFC3H1 SCO2 RALGPS2 GDE1 CXCR4 RAI2 KANK3 SHLD1 FABP1 PDSS2 MOCS1 CDH6 ILK UBE4A SKAP1 DNAJC28 SLC71A1 POLE XRCC5 CLK4 GLOD5 SH3BP4 PRKAB2 MFAP3L MTG1 HTR7 NIBAN2 DRC9 SYNPO KL SMARCE1 DNAAF10 BHLHE40 LYSMD2 THBS1 RAB26 RAB5IF CD9 TNFRSF25 SULF2 ARL5B CCDC92 RHOF UGT8 KPTN CD34 PIK3R5 VGLL3 SORCS2 AGPAT4 MEST AKAP6 MBD4 KLF6 JAZF1 RAB15 MED12L SLC1A3 EFHD1 EDA NSL1 CCN2 RXFP1 DYNLRB1 TNFAIP6 DDR2 ID3 MAPK12 FLT1 DDX47 DKK3 MSS51 B3GAT1 SPATA18 HES1 SYT10 SEC16B PGM3 TXNDC5 PHYKPL AJAP1 SUSD4 NR4A2 TNFAIP3 LRP4 EIF2AK1 SCUBE1 ELMO3 GPR37 CACNA2D2 FDXACB1 FOSB MIGA2 LGI1 CXCL14 NDUFA9 CKAP2 SLC3A1 ABCA4 CYP51A1 PRPH2 NR4A3 EPHB2 SMO GFRA1 CSRNP1 MCM5 GSTZ1 SPSB4 TPPP3 MCC RGN CLSTN2 COX18 WDR37 CDHR2 RAB39B CLEC3B TCP11L2 CRELD1 PRRG3 TIAM2 DBNDD2 RWDD4 RGS16 CD276 KLF7 THSD4 AQP3 TMEM223 SLC13A5 PHF13 HEY2 SEMA6C OLFM2 ACSF2 PLPPR1 TRIB1 ASPSCR1 IQCC HYI RNF180 SLC6A13 SLC16A3 USP35 FADS6 MC1R SLC7A6OS APBA2 SEMA3C PDE9A IPPK IRAK1BP1 RNF122 GARNL3 PARD6G HARBI1 EXTL3 HDAC10 TSHZ3 FBLN7 JAM3 SYT12 FGL2 CRAMP1 DNASE2B S1PR3 PMEL PAPPA PDE6C MBNL3 PLPPR3 LGSN IGFBP5 EMP1 PHACTR3 NR4A1 ASXL3 PRR7 IRF8 CX3CR1 TSGA10 MMP24 CPXM1 SOD2 GIPC3 GGT7 SAMD5 ADAMTS7 NT5DC1 EDRF1 SLC51A TIMP2 PSMC1 RANBP3L ADSL FBF1 LBX2 ZMAT3 PRRX1 ELAPOR2 MCM3 PLCXD3 MKS1 ZPR1 SERINC5 NTN4 ORAI2 GYS2 SYTL5 TIMP3 NCAM2 TLCD2 RPS6KA3 MT-ND4 ST3GAL3 ST14 CDK3 DTNBP1 CDH15 TLR4 TMCC2 NCMAP WASF3 DECR2 TACSTD2 TM6SF1 ZNF276 FAM163B EPDR1 TNFSF11 APBA1 AR DALRD3 ADAMTS3 GPC1 CHD1L PHOSPHO2 POF1B SLC24A5 EGR3 SRPX PLIN2 GDF10 GPR160 ISM1 PRPF39 SLC22A3 SYT1 SLC16A7 ZFAND5 SGSM3 CRLS1 ACHE SMPDL3B STOM DTL AS3MT RAP1GAP TBC1D9 PLPP7 MCHR1 PURG CNGA1 FREM2 CXXC4 SLC9B2 MRPL38 RCAN1 TEAD1 PVALB ARSK CHST11 FKBP1B HAAO PPARGC1A SETD7 NAB2 LRCH2 ORC6 MREG HSD11B2 VOPP1 COA4 NSUN6 OXCT1 DYRK3 HVCN1 STMN3 ZNF770 TTYH2 SLC38A11 USP13 ZNF366 COL13A1 NT5DC2 CABP4 NPHP1 ABAT TRPC3 AACS ACP6 SLIT3 SLC6A1 PRKAA2 MPP3 NRG4 ENDOD1 TAB3 HYAL1 TMEM45B AKAP12 ZDHHC2 UBXN11 UGCG SRD5A2 POLR2I NOTUM ADCY1 GNAS SIRT4 STC2 HHIPL2 KDM8 PPP1R1A LRRTM2 IL18R1 SLC1A7 RIF1 TAFA2 EFR3B TRAF3IP3 PLCH2 SLITRK6 RASSF6 NPEPL1 SPSB3 EDIL3 STC1 BMERB1 RAB9B NPY1R CRISPLD1 RND1 MYH11 KIT CADM2 CPLX1 RASD1 SLC23A2 CROT ATP6V0A2 IL36R FNDC5 OLFML3 HYPK TSLIG1 CDC7 CPM TRPV1 TMPRSS9 EPHA1 DPP4 ADGRD1 WDR72 SRP9 TENM1 FMC1-LUC7L2 MRM2 CRISPLD2 CCN1 TMEM38A SRSF1 DAPK2 STRIP2 NALCN DLG3 SYT9 METTL27 CHST9 SATB2 WDR53 KLF8 IL1RAPL2 WNT2 SPACA9 PDLIM5 TNN EDN1 GPR85 MRPL12 ST7L DENND6B FBXO41 MCUB CDC6 OTUD3 RAB7B TCN2 ZIC1 MELTF TRIM29 ABCC9 ASPN NTF3 ACAD11 RALGPS1 ANKS3 GREB1 SLC5A12 COG2 YDJC ARK2C CFAP100 TRHDE SCRN1 ITGBL1 TRIM55 ITPK1 HORMAD2 CLRN3 SLC25A21 OGFOD2 RFLNB PPP1R1C UBXN10 CIPC HHIP SLC22A15 TMPRSS2 CTHRC1 DUSP1 MFSD2B CNTLN MPPED1 PRKAA1 ADGRB3 GUCY1A2 ASRGL1 PCYOX1L NOL4 THAP4 SYPL2 FLRT3 SCLY POPDC2 PRICKLE1 ACADL EFNA2 SLC9A3 WNT10A TNFRSF1A DUSP10 TRANK1 TRIQK CAMK1D AMMECR1 TPD52L1 ANKS4B ARSJ ADAR MVB12A FAM184A RAD51B CARD9 NCOA7 SLC25A48 CDHR1 NRXN1 BRINP1 CTU2 FCRL6 CTDSPL PLPP2 TWNK VSIG4

Column: mmc8.xlsx-Human_specific-Unnamed_6
Genes (511): ANKRD49 ADCY1 TDRKH LRFN5 MGST1 PAPLN GCK DTHD1 CLSTN2 TPD52L1 MND1 LRRC1 DDX47 CLDN16 PAQR8 UBE2G2 HTR3A RC3H1 LGSN GHDC PNOC RAB15 MYH11 BMP5 CRLS1 PLEKHM3 RNF217 CAPRIN2 IER5L VOPP1 KIF6 SLC7A6OS BEST1 PHEX ARL6IP5 CDADC1 ATP5F1D GUCA1B GABRB3 CDON PEX7 FAM169A ASB5 RIBC2 MED19 WNT10A IL19 NYX AMIGO3 TTC9 PTGR1 STAC3 RELL2 SLC43A2 KCNC3 RFX8 RHOF CALML4 MRM2 FUCA1 ST3GAL3 NOS2 GREB1L FANCF EHD3 FOS MATK NPEPL1 LSM8 RCAN2 RAB5IF PLAG1 IQCB1 POPDC1 CALR3 L3HYPDH CRYBA4 IL6 FRZB GABRP ABLIM3 TYW3 CREG2 IL12B CXCR5 AJAP1 IP6K3 ZNF410 CNR1 LRRN2 PLXDC1 CCDC89 SAG DLX6 JAKMIP1 NOCT ZPBP AVPR1A ADCY2 DRC1 ZNF423 CCN1 TBXA2R EPHA1 ENTREP2 PGLYRP2 ANKS6 TAL1 LRRTM2 FFAR2 CNKSR2 ENPP6 ARMH1 GALK2 RSPO1 CHL1 PALD1 NDUFB7 CCDC85A TMEFF2 ERBB3 ANO5 FADS6 SLC46A2 IL21 CASQ2 EFNA2 TEX12 GPA33 SIM2 ESR2 MPZL1 ANKRD29 CAMK1 PPEF2 RAB39B CCN2 PGGHG SLCO1C1 HENMT1 ZDHHC2 ADAMTS20 TAS2R4 NOXO1 DEF8 GMIP ACSS3 DNAJC28 MAPK8IP2 TFPI2 SUPT7L CENPS GRIK1 ARL11 SDCBP2 HNF1A RIC3 APBA2 TERB1 DMRT3 ERMN BMAL2 SLC26A5 MEF2B CNMD SFT2D3 SIRT4 RAB40B PDLIM4 CRHBP AR DISP3 TP63 GPR85 STK32B TCP11L2 CHD5 EML6 KCNA2 NPFFR1 SMG6 CLEC12B CENPK MC1R TTLL7 SMARCE1 ASNS SERPINB8 PRRX1 FAM163B ILK RUNDC3A TIFA GSTK1 GFER SOD2 KHDRBS2 EPB42 HINT3 MTMR3 SHISAL2A GTSF1 ST3GAL4 SRPX TTC39B SERHL2 BCL2L14 NPY1R FKBP5 NFASC GASK1B CCPG1 RGS5 HSPA14 MYO7B CDH11 PDGFRL ADD2 SH2D5 MRPL38 SLC16A7 ADSL NETO1 RNASEH2A C1QTNF12 CPB1 DNAJC5B FADD FOXS1 ST3GAL6 CBLN1 EPHB3 JAZF1 RAI2 KLHL35 FAM180A CHRNA5 SLC26A7 NTS LIN7A NTN3 IKZF2 TC2N SLC23A1 PROM1 ANAPC16 ST6GALNAC4 UBE2J1 SLC3A1 RANBP3L IFT57 IFITM5 RAB30 NYAP2 GNAS FAT2 PHACTR3 ACADS CRYZ SCIN BBS2 F2RL2 DMAC2L CDC42EP3 ARG2 FAXC UTS2B PLD5 IGSF6 PLPP7 CHD1L CCDC181 MCUB MSS51 SLC5A7 SUPT4H1 DBNDD2 ENTPD2 LMLN SPOUT1 TBX19 JHY RIMS3 KCNMA1 SPIC FRMD7 SCG5 SYTL4 DAPL1 GALC KCTD7 TFAP2E REXO5 LSM10 DIRAS1 LGALS2 ACKR5 HERC2 ENO2 IGSF9B MAGI3 AGTPBP1 SLC71A1 POPDC2 REEP2 LYRM7 ABI2 LRRC71 PADI2 SUGCT PLPPR4 NPY5R MINAR1 XDH FRS3 SLC24A5 TXNDC5 STAP1 SLC51A NR2F6 CCDC92 DCT MANSC4 PJVK PMP22 DOC2B ELOVL5 ACAD11 MAP2K5 TENM1 SEL1L3 TUBA8 FBXO41 ZNF770 PTPRN WNT1 SCRN1 IGF2BP1 RAB3C SCUBE3 ANKEF1 SCLY USP44 CYP51A1 TRPV1 DRC3 ARHGAP39 UBIAD1 MRPL12 EIF2B1 LSAMP DCTD NECTIN3 HSPB1 XRCC5 OGFOD2 LRRC23 KMO MGAT2 PLPPR3 GUCY2C DUSP1 LRRC2 PM20D2 ZNF804A KPTN ATF3 KL PCYT1B GLRA3 DEPDC1B FABP4 SEMA3B HDDC2 TTC4 DIABLO FAM221A DNAAF11 SERPIND1 FBXO40 RAB26 GABRA2 ACADL CLIP4 IGF1 LOXHD1 GAS6 CUBN ANGPT4 SLC22A3 SLC16A10 BICD1 ABHD2 MEOX2 RHBDL3 ELAPOR2 CFAP263 CTHRC1 GRHPR RIMKLB HOOK3 HYI ASB9 CDK5R1 SARAF MFSD2A PAK3 STEAP4 VIPR1 RAG1 TPGS1 FGF22 B3GNT3 SSPN MFSD2B GOLGA7B ANGPTL7 PPP1R3B TNNT1 SPR KLHL14 GRM2 NCAM2 MORN3 HKDC1 DRC2 SPSB3 KLHDC8B ADGRG2 HDX STXBP5L BMPER RPAIN NETO2 LITAF DPCD NEURL1 UBXN10 DNAI7 AS3MT GPR176 PINK1 SSC4D SLC24A1 FOXG1 TPGS2 C5 SYNDIG1 KLHL11 LMO7 PLEKHB1 PCP4 STK32C GADD45G TACR1 PEX11G SFRP1 KHK IL13RA2 CTU2 DYNLRB1 PARG PDXP NIPAL1 MCCC2 KCNC4 MRPS18A PTPRU CLSTN3 RAB9B B3GAT1 LAMB3 CTNNA3 ARHGAP44 EFHC1 CFD ALOX5AP DYNLRB2 DENND11 SRP9 GPC4 SLC25A19 MEGF9 SERPINC1 DRC9 AGMAT GDAP1 ADAR ZBTB20 NELL2 TGM2 ORMDL2 TESMIN PPARA STMN2 MASP2 MFSD1 DOHH CA9 TMOD2 TACR2 IFT25 LCAT ACOD1 EPN3 OTOF FMC1-LUC7L2 FABP7 ZNF511 PHLDA1 STMN3

Column: mmc8.xlsx-Human_specific-Unnamed_7
Genes (689): POU4F3 TTC4 NPM3 HPD MYOM3 ARHGAP25 RGS7BP SLC6A5 ACBD7 SUPT4H1 NRCAM DRC9 COPS4 TRIQK SMIM7 ASTN2 MATCAP2 ANO5 CHRDL1 MOB3B ACSS3 IFNE ABCA3 USH1G DCT CRTAC1 RAB11FIP4 AQP3 SLC7A2 TNFSF15 SLC35A1 CAMK1 FHL5 HYI IL31RA HOMER1 TLX1 ADSL CCDC112 MGAT4A DLGAP3 CSTF3 CXXC4 PRPH2 MED31 CBLN4 SLC3A1 DGKH LY96 MTMR3 BBOX1 UPP2 FOXI1 GABRA6 TWNK CSRNP1 HAO2 TMPRSS3 TEAD4 CLIP4 FBXO48 EGR1 VSTM2A TSPAN10 TFEC GCDH FUT9 FOS SPINK4 TRHDE LAMP5 FMC1-LUC7L2 KCNQ3 SNTN LIPA RAG1 MRPL38 CACNA1D C5 ESRRG NR4A2 OPN4 SRP19 SCLY PHEX LRRTM1 DBX1 SLC31A2 LRIT2 NALCN VEGFA IQCH SLC1A7 IKBIP KCNV1 PHF5A CHDH FRMD3 DOK5 SCNN1A PAK1IP1 AP3M2 KDM8 AGO2 CDC45 BMAL2 PPM1J SNX20 DPCD NSL1 COMMD3 DYTN PIP4P2 UNC5D NOXO1 CKMT2 TBX18 NCAPH STEAP4 RPE65 RNASEH2A GPRC5C KATNA1 EFNA2 MAP3K15 TARS3 KLHL2 CABP7 MAP7D2 GIMD1 ETS2 TRPM3 MATN2 TNR NAV3 REXO2 TNFRSF25 DYNC2I1 CSMD1 HSD17B2 LAMB3 KCNG1 CALML4 NSUN7 PLXDC2 DTHD1 TMEM116 FBP2 CETN3 RAD51 SFT2D3 PDCL3 SYK TEX12 CELA1 CCDC92 PTCHD1 SLC71A1 BSN CKLF CD79B SEMA7A RIMKLB TMOD2 VLDLR RGS18 ZIC1 ERMN FBXO7 SLC6A12 FAM184A NAPEPLD NCMAP PCK1 G6PC1 ANKEF1 HSPA14 POLR3K HMGCS2 CENPI FGF23 GRIN3B MARCHF4 SLC29A4 FBXO41 DAPP1 KCTD16 GABRP LGI1 VANGL2 BRINP3 PINK1 P2RX1 CREB5 GSTO2 SRSF1 GAREM2 SST COX20 COLQ IGSF9B GPR137C GRM2 MMEL1 KIF7 WNT1 HDX ADRA1B CHRM4 ATOH7 EPHA8 THOC3 SSTR1 KIF4A COQ2 SFRP5 PM20D2 SHCBP1 HES5 MRPL58 THSD4 SLC24A1 RCAN2 PAX1 HACD1 GLDN VMA12 MRPL12 ACHE CNTN2 RXFP1 TNS4 AVPR1B GSG1 XYLT1 RCBTB2 SLC2A12 FANCF MDH2 ACVR2B SLC26A6 TAFA2 CFAP263 POLR2I ADAR SLC6A13 TMPRSS15 NDUFA9 CAPN13 RNF32 FRRS1L LBX2 FAM81A GC KCNH5 IYD TXNDC5 SLC38A11 GNAS GIPC3 GRIK3 RILPL2 DAO KPTN MGAT4C ORMDL2 NUFIP1 HOXD13 RBP3 DOK6 RAB5IF GABRB3 NR4A1 PCARE OTOF CCDC170 NTN4 APOBEC4 CAPRIN2 DALRD3 ENO2 CLSTN2 RRH KCNE5 CHST10 TRPV1 P3H1 KIF23 TM6SF1 UTS2B SMARCE1 PNOC TBX19 WDR72 RAB9B F3 ADGRL3 AMN1 AMIGO3 GDA IGFBP1 MOK ALDOB SLC5A8 C1QC OXCT1 RND1 ENPP6 PADI2 MED19 RPS8 WNT10A TRIM67 RAD54L SDR42E1 DND1 SIM1 LETMD1 ST8SIA1 GABRR1 PHYHIP PLIN2 LARGE2 NRXN3 DNAAF10 ASB15 MEST PHF21B GRID2IP VSX2 TFPI2 MPST S100A1 MBNL3 FOXN1 SYT10 CPLANE2 CFAP221 UBTD1 EMX1 JAKMIP1 ST6GALNAC1 SPCS2 CLPS TDRD5 TAS2R4 SUPT7L SLC20A1 NPEPL1 MRPL9 DNAAF11 GABRA2 AJAP1 CKAP2L CLEC3B DYNLRB1 ADAMTSL1 CHRNG TEX2 BFSP2 PANX3 GATM PHKA2 PSMC1 MGARP LHFPL5 TIPIN PPARA BMERB1 CFAP65 PLP1 MEIOC INAVA SGIP1 ST3GAL6 MCOLN2 RELL2 EDN1 AKR1D1 RTN4IP1 GRIN2B F11 LRIF1 LYRM1 HGD FAAP24 CLGN NCAPG HPSE PINX1 COQ6 LDB3 ENTREP2 MPPED1 ACAD11 SH3BP4 CD247 MRAP2 PRELID3A KCNJ3 PELI2 PKN1 LRRC20 LY86 ATP5F1D TYRP1 XRCC5 PAX7 ULK2 ERCC6L GCNT1 GABRG2 ALX4 NELL2 NFS1 KCNS2 AS3MT ALX1 VAX1 NUF2 SCO2 RARRES1 FAM135B ST6GALNAC4 CAMK2B HOXD12 FOSB HPCA PMM1 STK26 GABRB2 DENND11 CNTN4 COX11 UGGT2 SPATA18 EFR3B PLAG1 COPG2 MND1 PMP2 MSS51 THBS2 NRARP PLA2G7 FBXL2 NPAS3 CIB2 CACHD1 HYAL1 CA4 AMPD1 CHRNA7 CRLS1 GRID1 CLSTN3 MYT1L CCR10 HOXC11 DNAJC5B GOLIM4 AFF2 KCNQ2 CCPG1 RIMS3 EFHC1 KCNH6 PHYKPL DPT GPR142 LMTK1 TMEM170B FIBCD1 OLFM3 GALNT14 LCAT GRIN2A ESR2 JHY MRM2 UHRF1 OTUD7A DNM1 TRAPPC6B TBC1D16 IKBKE SPPL2B ALDH4A1 HDHD2 NIFK ROS1 MYADML2 CABP4 SLC7A6OS IPPK TXNRD3 PCP4 ALDH8A1 HOXB3 XKR7 PDK4 FSD1L ABI2 NFASC BTK CRYBB3 KIF6 NR2C2 PNMT LHX9 CSRNP3 HSD11B2 DMBX1 SRRM3 SERPINB5 MRPL46 TNNI2 HIKESHI TAX1BP3 PLEKHB1 FAM221A SARDH GUCY1B1 ILK RSRP1 SLC2A13 TESMIN GOLGA7B GNRH1 TMEM63C GPR158 SLC52A3 EXOSC7 GPR139 CASTOR1 BAMBI SERHL2 DAPL1 CTU2 LGSN LGALS2 SERPINH1 DMGDH PAQR8 ACADL GPR26 ARHGAP44 PPM1E PEX7 GALC RAB28 PAQR3 NOX3 CYP51A1 SMPD2 MRPL40 MYPN KBTBD12 SLC26A3 BCAN MINAR1 SCTR FADS6 B3GNT3 ABCA4 SPSB3 VILL TMEM200A GRIP2 DMTN HSF4 FLVCR1 FEV WNT9B CDR2L TTBK1 MC1R ASB18 GRM4 TRIM50 SAMD12 TRIM29 CRTAM POGLUT2 MPZ KCNC4 SMIM5 CALCR KCNJ6 WNT11 KCNC1 ADGRB3 MELTF ADGRB2 CLEC12B BRICD5 MACC1 CHD1L ECHDC3 LAT2 BSND CD3E DYNLRB2 ERRFI1 NTAN1 NCALD C1QTNF12 CYP7A1 SEC16B CYP46A1 UQCR10 FREM1 EDIL3 GDAP1 ZIC3 HRH2 CPA1 SEMA6C ZNF410 RALGPS1 KCTD3 GGT5 SLC22A7 MT-ND5 GULP1 DIRAS2 FBXO39 SLCO1C1 SGSM3 EVX2 PCK2 SLC16A4 CYBRD1 LRRC7 MCOLN3 ASPA POSTN LPL MRPS18A CEL SETD7 KLHL17 IQSEC3 SLC25A48 SH3RF2 GAD2 APLF ASNS CARMIL3 TMEM198 TSHR QPRT MGAT2 CPB1 ARK2C PROM2 CNGA1 FGFR4 SFXN5 SFXN3 ASB16 ACP6 FIGN CDK10 RRAGD IP6K3 FEZF1 SLC5A10 KCNK15 NSDHL NUDT7 EYA4 XPNPEP2 TRMT9B ABCG1 PJVK ANGPT4 SLC46A2 KSR2 RASL11A NFIA HDDC3 SPOUT1 OPRM1 NGEF SLC17A8 MTSS1 BDH1 DDX47

Column: mmc8.xlsx-Human_specific-Unnamed_8
Genes (657): ALPL PURG MDFIC MC1R CALR3 PRRX2 SLC24A5 ORC1 SPSB3 ANKEF1 ANGPTL7 RAG1 TMEM98 DMAP1 ADCY2 SLC51A DSP NOS2 DOC2B HNMT SLC38A11 PCDH12 IGSF9B UACA CCR6 LAG3 DIABLO USP13 APBA2 SH3GL3 PENK HRH2 COL13A1 GFOD1 ESRRG KCNJ2 IQCC GOLGA7B EPDR1 CLCN2 AFF2 GAD1 LYRM7 HSPB8 ENGASE MOB3B HKDC1 ZNF410 FBXO40 TP73 ABLIM2 RAB40B MMP27 POF1B PCSK6 CRABP2 VEPH1 GLOD5 FRMD5 SOD2 TIMP2 SLC16A8 CPM ADORA2A SPIC RND2 GCK NIPAL1 FBXO7 ANGPT2 PDE6B IGFBP2 OGN TBC1D9 GABRB3 REEP2 RAB5IF UBE2G2 CCDC170 EPHA8 PCDHAC2 SHE SLC46A2 IGF2BP2 CCDC92 SLC6A11 MINAR1 RIMKLB ABCC8 MED19 NRCAM POSTN STAB1 RAD51 KCNJ5 DND1 PTPRU SEMA3F SLC26A4 DPP6 SRSF1 RTN1 ECEL1 KCNG3 RHOU ABCD4 LGI1 APLF HEPACAM2 MFSD2B NCAM1 CRISPLD2 AFAP1 RAC3 FERMT1 ASAP2 NEURL1B FILIP1 TM4SF1 CYYR1 TTC4 FLT1 NDST4 CYP1A1 ENTPD3 OLR1 ARSJ THSD7B ERG SEMA3D AREG AJAP1 RASD1 CPZ COX20 HYI ANKZF1 CADM1 F2RL3 SPOUT1 PMVK CABP4 ILK MRM2 CAV1 ATP6V0A4 DNAJC28 TLE1 MPZ ANAPC16 BCL2L14 PTH1R HTR2A BMERB1 MTFR2 CDH13 SCRN1 SATB2 CRYGN EREG THNSL2 CA8 CLCN1 CRIM1 ZPBP RNF157 SPEF2 CAV2 RARRES1 GALNT13 MATCAP1 EFHD1 MBNL3 CRYM RAPGEFL1 KCNC4 ECM2 PLAT RHOF ST6GALNAC1 COLEC12 PEAK1 SMARCE1 FAH IL17RD MMP9 PLPPR1 POLE GLDN B3GNT5 NXPH3 ARK2C MEGF9 MEOX2 MRPL12 LINGO3 NPY5R ATRNL1 HTR3A GJA3 TCP11L2 STAC3 NDST1 CRLS1 HOXD8 GFER TYW3 PPARA ACAD11 ADAR HDX LRRC2 PHLDA1 FIBIN PLCH2 CDC45 PROX1 C6 GRIN2C PCDH17 TMEM63C DOCK4 F2RL2 CGNL1 XRCC5 LGI2 TMOD2 TLCD1 GIPC3 VILL MYL2 ACTN2 P2RX6 TJP3 ACADL KIF26B STC2 A4GNT FRMD3 ALDOB WNT1 MEOX1 DCN CYP51A1 LRIT2 PDLIM4 PNOC PROM1 USP37 MEST ADGRL4 PIPOX FGFR2 LRRC75A UHRF1 SLC71A1 PELI2 AIF1L ETS2 NR0B2 PEX5L LGR4 SLC9A3 AHSG IP6K3 GPC4 FANCF TPX2 TPGS2 CRISPLD1 LIN7A DDX24 GDPD5 DSCC1 VEGFA ESPL1 HIF3A VSIG4 ADAMTS20 SERPINF1 DLGAP3 NR5A1 GRM1 DRC9 PLEKHG1 NPY2R GDAP1 DPCD SPTLC3 CPB2 SLC25A37 GATA6 SLC24A1 GGH RND3 CKAP2L SAG TMCC2 FMC1-LUC7L2 C2CD4C CYP1A2 GPA33 ATP10B TSPAN10 NOXO1 GSTK1 KIF4A ALDH8A1 MRPS18A RPL3L CFAP161 UTS2B NCAPH CHD1L SMCO3 MYO7B SPATA20 PLXNB1 VMP1 RPS6KA2 SUPT7L FAM199X LGSN LMCD1 EDIL3 FABP4 ARHGAP44 NPTX2 SERPINC1 LSM8 LONRF3 LDB2 ADI1 GABBR2 EFHC1 NPFFR1 CA9 KCNAB2 MUSK GASK1B PDK4 STRA8 CLDN10 EDN1 RNASEH2A RAPGEF5 PTX3 PREX2 ARHGEF16 GRID1 PHF5A WHRN NFASC CRABP1 MDGA1 NEK2 MAPK10 ADIPOQ PHYKPL PDSS1 REC114 REXO5 SAMD12 DTHD1 ZNF821 CXCL14 TRAPPC3L LPAR3 CLMN PCDH7 APOA1 B3GNT3 CCBE1 MYCT1 NETO2 NOS3 TDRKH OLFML3 RASGRP1 SLC13A5 DQX1 CAPN2 HOXD3 TMTC1 LRRC71 ATG9B ARMH1 SEL1L3 KMO PAPLN CHRM2 METTL24 RBFOX1 CPLX1 CEP76 EPHA7 SCLY SPOCK1 LRRC23 TUBGCP6 ELK3 MED12L PDE9A FAM219A DRC11 KCNJ15 DCTD EME1 STMN3 DNAI7 TMEM138 DUS1L GPR142 F2R LRFN2 CREB5 CALML4 EPHB6 CFAP263 IL21R ABCA1 GRB10 CHRNA4 HSD11B2 IPPK GPR85 ZNF704 PGGHG BICD1 KLF8 ARL5A HEPH SLC26A11 TAX1BP3 FABP7 LRFN5 GREB1L MYH15 TRIM36 KHK ASRGL1 ST18 ASB5 B3GALT2 RIMS3 FBLN1 ARR3 FGB DECR2 CDH11 REL SCRN2 PLEKHG5 PKD2L1 DYNLRB1 DNAAF1 OIP5 NRXN3 RBP4 B3GNT7 PITPNM3 CXCR5 JAKMIP2 HERC1 MACIR PINK1 FRZB OGFOD2 KCND3 FGF9 PEX7 MRPL38 CAPN6 KLF9 GRIA3 PGAP1 TIPIN CYBRD1 NDUFA9 MSANTD1 AMIGO3 HYAL2 CAPRIN2 TAFA2 LPCAT3 MGST1 SLC18A2 GNAS PINX1 NRN1 DBNDD2 MNAT1 F3 QPRT KLF11 CCNE1 MND1 EPHB1 SFT2D3 ASNS FBXO41 LAMP5 FBF1 TRIQK KPTN UNC5B SNCA FABP2 STK32C SPRY3 BMAL2 CCPG1 CTTNBP2 SLC6A4 C2CD2 ACE2 SBK1 TESMIN CCN2 SLC3A1 PPIF SLC38A3 CCR2 MLKL MFSD6 TAS2R4 RAVER2 RNF144A FER1L6 RNF128 TMC3 DPYSL3 FAM167B LIMS2 PLS3 JAKMIP1 TAF1C VIP ERMN TAC1 DKK3 INSR TMEM171 GPR12 YES1 P2RX2 SIRT4 IGF2BP3 SCO2 MAP3K21 PLCB4 SCIN LPL AQP9 RSPO3 GJA1 EPB42 ZNF511 GPR18 FBLN7 TRIM50 BRINP1 NOXA1 CENPS CHST9 RAB39B STK31 AS3MT XDH GPR176 PDXP TNMD SPACA9 NUAK1 TMEM130 NUF2 CSF3R COL28A1 MYOM3 NRAP PRKAG3 ENDOD1 SLC41A3 TXNDC5 MAPK13 MTMR3 POLR2I LYSET PSMC1 OSBP2 ANGPT4 RAD54L CDHR1 WNT16 DAB2 GAS7 KRTCAP3 SFXN5 CDKN3 TC2N PJVK TTC9 KIF15 TFCP2L1 FRS3 FAP ST3GAL3 PLLP IGSF3 NTN4 SFRP4 WDR6 CSRNP3 NPY1R EXOC3L1 SLC7A6OS TMC7 SHMT1 DES RAB23 SUPT4H1 GPD1 CAVIN1 DDC RASSF6 LRRC43 HENMT1 ZBTB7C DAPL1 RAP2B AR RBM15 ACOD1 ERCC6L CLSTN3 CD4 ADSL MGAT2 PLPPR3 NAMPT SLC2A12 ODF2L GABRR1 MRPS25 CRHBP NDRG4 HOGA1 DDX47 LRP2 RAB9B KCNJ16 WSCD1 GPR153 ACSF2 SHISAL2A OMG ST3GAL6

Column: mmc8.xlsx-Human_specific-Unnamed_9
Genes (752): CCPG1 CFAP100 AEBP1 NT5C1A LGR5 LECT2 PMEL SLC6A6 TUBA8 NHSL1 ASRGL1 TSPAN1 UFD1 JAKMIP1 NHSL3 LPCAT1 CHRDL2 TIPE3 KATNB1 COQ6 CNN1 VPS16 TRIB2 INHBC OPN5 KCTD16 LRRN3 CHODL LRRN2 KLHL41 PAPPA2 LRR1 HNF4G CD81 MAF NDUFS3 DYNLRB1 CHST9 SGSM3 CAPG MYPN ZFYVE1 TEKT1 ADRA1A S100A10 GAD1 EGR2 STEAP4 MSX2 SLC2A13 CHRNB2 EFHC1 USP4 MLC1 RASSF3 PIGF ENDOD1 TPRG1L RIPK2 PPP2R5C BLTP2 SLC26A4 SYNPO KLHL15 APLN EFNA5 FNTA COG7 FANCD2 ADGRG2 DDX47 UHRF1 SAMHD1 MYOZ3 TTC4 ST6GAL2 ASB9 DHX58 MID1 DRAM1 RNF41 BCL2L14 DAG1 FRK MMP28 CACNA2D2 TPM4 ITGB8 GPRC5B CTDSP1 TMPRSS15 CPE MAP4K4 DNAJB4 PAH PLCL2 TEKT2 TP53INP1 LMNB2 IL17RD CSNK1G1 TRAM2 NFIC CAPN5 PPP1R1C FILIP1 FGF10 PROK1 MT-CO2 PTGR3 TEKT5 FMC1-LUC7L2 FBLN5 PAX6 BRF2 ABCA3 IGF2BP1 EML1 GCNT2 PLXDC2 FSCN1 DAPK1 FAM43B ADGRB2 NOXO1 SLC18A1 B3GNT5 CDKL1 SLC35C1 FNDC4 F3 GSE1 ST8SIA2 TEAD1 HOXB9 ALOX5AP TESK1 KLF8 COX11 CBX8 TAB2 ASAP3 GPR83 MYC WDR37 GPAT4 DCTN3 DENND1B RAB3IL1 DND1 SLC7A2 SFRP1 PROSER1 ANXA1 CALR3 DNAJC6 CALD1 HAND2 HSPB8 HIF1A SMPD2 RNASEH2A NTN4 RAB7A BMERB1 ILK THOC5 CD247 GABRA6 FIBCD1 EVX2 CSRNP1 AXIN2 IGFBP4 ALCAM NRIP1 HSD17B3 CRABP1 GYG1 THSD7B TAX1BP3 MED31 CENPS SPATA18 ABRACL SPATA20 FAM131B SLC2A12 SH3BP2 IL13RA1 NWD2 ATOH8 SPSB3 PCYT2 RAP2B JAM2 SLC39A8 RSPH9 YIPF6 KCTD21 GNPAT WEE2 TLE4 CFAP65 RAD54L2 PEX16 ZNF462 ZBTB2 PRKAR2B MTG1 ZNF410 GOLM1 BARX1 PDE5A VAX1 NEUROD4 TCF15 UPB1 SLC35F4 RHCG TXNDC9 STOX2 CSDC2 ASS1 ONECUT2 OPRK1 DNAAF1 NEK3 ACAD11 MMP16 ABLIM1 AFAP1 VAMP7 FST MBNL3 FTCD SPRY1 STK32C NRSN1 RB1CC1 AGA SURF2 UQCR10 P2RX7 ZC2HC1B NAV2 MIP ADAMTS1 STRA8 FAM167A HID1 MARCKSL1 EDC4 SHISAL2A KLF10 MICAL1 HOXC11 TSSK3 TPRKB DLK1 POMT2 GSG1 IRX3 DCBLD2 CREB3L2 DECR1 EPHX2 SUPT7L IRX5 DGKH MGST2 INKA2 SLC25A39 GUCA1B COX20 BAG1 B4GALT1 LRRN1 ENO4 CLVS1 MYOM3 SMOC1 KIF21B MT-ND1 CYB5R3 SOD2 RAD1 CHD1L SEZ6L KIF4A USE1 TMEM220 RAB17 NFE2L2 CA2 VAT1 AGPAT3 RANBP3L SCLY DNAAF2 TMEM129 MAP7 ITGA6 CNIH3 SYNGR3 ACSM3 MAN1A1 MRPL46 CLIP4 TIMP3 MYBPC3 GDAP1L1 HEY2 PPP1R42 SLC35F5 P2RY1 NDUFA9 PCYOX1 B4GALT5 CARTPT FABP6 ABCA1 COX18 KYNU CHRNA9 KCTD12 SPOUT1 SOD3 ADAM9 CCDC89 AS3MT HENMT1 LRRC7 PDZRN3 ATG14 NEMP1 PUF60 SOX9 CPLX2 MGAT2 KLHL11 MPZL1 RBPMS SSTR3 MTMR3 TMEM117 SLC6A1 MT-ND2 CFAP144 PRRX1 TRIM45 RGS14 FGB SCRG1 SRRM3 TBC1D7 HOXB7 PLA2G4F ABCG4 FAM199X ODF1 MFSD2A GCDH AMIGO3 RGMA ATP8B3 LRRC43 HK2 GRXCR1 FASLG H6PD GPD2 PPP1R3D MIPEP OPRM1 TRIM28 F11 DHCR7 CYP51A1 ST3GAL2 LRRC41 FAM43A TFAP2E MERTK DDAH1 APBA2 SIDT1 RERGL UMPS BNC2 PFKL MBLAC2 SYPL2 STMN4 MT-ND3 SIX3 CPM NUCKS1 IFNAR1 SEC16B SPATS2L MT-CO3 LDB1 ACVR1 ZNF711 ECHDC1 TMEM120B LRRC18 TYRP1 NKIRAS1 CAP2 TRUB1 CHIC1 ZDHHC2 ING3 DLX3 HYI NPEPL1 F8 MT-ND4 DUSP29 CAV1 CNNM1 PPM1K KRTCAP3 GPR153 TYW3 MIMS2 TESK2 PTN BPIFC NFIA RNF128 SRSF1 ERBB3 MLF2 RAB5IF MC1R ACAN GPC3 DBX2 PRELP CALB2 KAT6B ELAVL2 DBNDD2 TMED8 KLHL10 CDR2L SLC68A1 TBK1 RFX8 ADRA2A ABCB6 PABIR2 TBC1D16 CMTR2 CITED2 RHOV DYNC1LI1 TMC7 HTR1F SALL1 LEAP2 HMBS ELOF1 GPR63 GSTM3 MYO6 DEF6 AK5 SEPTIN11 MT-CYB TXNDC5 MTSS1 KLHL1 IL10 ATF1 HOXB2 LGALS3 SLC67A1 ZNFX1 CCDC91 LTN1 CDK5R1 METRNL KANK3 PMP22 CD47 SMARCE1 GRIK2 RAP2C ASNS USP45 ANKRD13D CASP7 RORC BCL11B DNAJB13 MT-ND5 GJA3 ZDHHC14 TIMMDC1 MFSD11 TMEM63B TAS2R4 TFPI2 SLC71A1 SLC66A3 BCKDHB TPP1 GSTT4 GTF3C4 DOCK2 SIX1 DUSP14 CDC42EP3 ACTN2 NEK5 WHRN FGFR3 MT-ND6 TCEA2 CEP89 MT-CO1 KLHL42 ZBTB7C BCO1 MRPL38 BTBD9 ABCD2 NFASC NBR1 GATAD1 LRP2BP FBF1 MAT1A TMEM184B DIABLO CIMIP2A ORAI2 CD164L2 POLR2I PHF24 CFAP70 UTS2B PGP OGFOD2 DMXL1 KRT23 TAB3 AK1 TOX KLF6 PDK4 GREB1 PJVK SUPT4H1 SHISA4 BOLA1 SERPINF1 MRPL12 ARHGEF39 TRMT10A B3GNT7 NHSL2 F2RL1 ELAPOR2 CCDC149 MORN4 RGS1 KCNV2 FZD4 TFAP2C TXNRD3 PLCD4 SSTR1 IGF2BP2 MMEL1 BMF ELMOD3 BARHL2 USP13 AQP3 GABRB3 PTPN14 ECRG4 HGS ALG2 ACVR2B FKBP5 DNAJC28 NRG4 INTS12 SIRT4 NPFFR1 STK32B NFIX NMUR2 SRPK1 ZNF536 TFEC ADSL VCL SAMD5 COA7 MCOLN2 AK7 WNT3 NFKB2 PNMT ARHGAP28 TRPS1 PCDH17 SVIL MRAP2 AKR1D1 FLRT2 SLC37A2 CALHM2 NELL2 L3MBTL2 RANGAP1 TNFSF15 DACT1 TNKS ZBTB7A MYL9 CKLF EHF CRLS1 HDHD2 ACOT7 ZNF511 VSIG4 CPXM2 CALB1 SLC25A15 NEIL2 MPI FA2H CHST11 RASD1 PIP4K2A CXXC4 FBXO39 CIAO1 GNAS UBOX5 STX7 IGFBP5 PLAG1 FGL1 DRC3 PURA PDCL3 MAN2A1 PCYT1A SLC37A4 CDC42BPA LYSMD2 KIF5C NME8 SPHKAP KIF27 CDC42SE2 EEIG2 LARS2 FGFR1 SETD7 GPR160 PRDM14 MTHFD1L SLC16A12 GRHPR SYNPO2 CRELD2 MGARP MADD RSL24D1 PDE6B PLPP4 RFLNB DDR2 S1PR2 SLC3A1 CKMT2 SLC40A1 OSBP2 EMX1 ZMAT5 CYTIP LPCAT3 ENKUR MND1 MALT1 RABEPK WDR17 ARMH1 CHRM5 TM2D3 GDF6 KLF7 RNF122 ELK3 GATA5 TCP11L1 SUSD1 SLC7A6OS PRKCB HOXB4 CCDC90B BORA PARP8 KCNK15 NIM1K HNMT LOXL4 FEZ1 MAPK13 GADL1 CCDC60 PNPLA7 CLEC3B SLC24A3 YDJC KPNA3 EIF4EBP2 FAIM2 RILPL1 WNT2B FANCG RTN4IP1 CHPF PPFIA1 CHMP6 ZCCHC24 CMTM3 PGD CIPC PLLP TAFA2 PRRX2 IL1RAPL2 GFRA1 RNF25 NIT1 CYP26A1 IL7 FAM161A PCMT1 ACSL5
